Paper: PMC6825122
Gene lists read by software from the paper's tables and supplementary files (Rummagene). Names were converted to human gene symbols, whatever the organism studied; row order is not kept.

Column: 41467_2019_13032_MOESM4_ESM.xlsx-Fig1g-Unnamed_2
Caption: datasets were generated or analysed during the current study. The source data underlying Figs. **1**  Source Data
Genes (6): CD226 IL7R KIT KLRC1 KLRG1 KLRK1
